Paper: PMC10207959
Gene lists read by software from the paper's tables and supplementary files (Rummagene). Names were converted to human gene symbols, whatever the organism studied; row order is not kept.

Column: OncolRes-29-23346.nxml--Gene_name
Caption: as the internal control to normalize the expressions and performance of ΔΔCt analysis. In **Table 2**  The sequences of primer pairs used for qRT-PCRE5REGFRCOX-2 (PTGS2)BAXBCL2GAPDH
Genes (5): BCL2 BAX GAPDH ARHGEF15 EGFR
